Paper: PMC7131892 (part 17 of 222)
Gene lists read by software from the paper's tables and supplementary files (Rummagene). Names were converted to human gene symbols, whatever the organism studied; row order is not kept.

Column: NIHMS1554664-supplement-Sup_DataSet_5.xlsx-GO_BD-Unnamed_22
Caption: top of the list by performing an incremental enrichment analysis (Methods, see Supplementary Data 4–**5**)  Supplementary Data 5 Gene ontologies of brain disorder risk genes based on cMAGMA
Genes (236): ABAT, ABCG1, ACSL6, ACTB, ADAM21, ADCY4, ADRA2A, ADRB2, ADRM1, AFG1L, APOA1, APOA4, APOBEC1, APOC4, APOE, ATP1B2, ATP2A1, AXL, B4GALT1, BEST1, BMP4, BMP7, BOLL, C3, CACNA1D, CACNA1H, CAD, CBX5, CCL2, CCL20, CDK1, CEACAM8, CENPN, CHD8, CLRN1, CNOT1, CREB1, CRTC3, CRYM, CYP1B1, DDAH1, DDT, DGAT1, DHPS, DHX9, DNAJA3, DNM1, DNMT3B, DOT1L, DPM2, DRD2, DYNLT1, EEA1, EFNA4, EFR3B, ELOC, EME2, EPB41L4B, EXOSC3, EZH2, FAT1, FBXO5, FERMT3, FGF21, FGF23, FGFR1, FLG, FOXH1, GFAP, GJB2, GLI1, GLI2, GNL3, GOSR2, GPR15LG, GSTM4, GUCA2B, H2AZ1, HDAC4, HERPUD1, HIF1A, HIPK1, HIRA, HSF2, HSP90AA1, HSPD1, IFNA10, IL2, ITGA6, KCNA1, KCNC2, KCND3, KCNJ15, KIF16B, KIF21A, KIF26A, KIT, KRAS, LCAT, LDB1, LGALS9, LGMN, LIMA1, LPO, LRP1, LRP5, LRRC7, LUC7L2, MAP2, MAP2K4, MBD2, MBIP, MDM2, MEF2A, MLLT10, MOB1A, MORC1, MTRF1L, MVB12B, MYL3, NCAPH2, NISCH, NLK, NME2, NOS1, NR4A2, NRXN1, NRXN3, NTHL1, NTSR1, NUSAP1, OCA2, OGDH, OIP5, OLFM3, PAIP2, PDE6C, PEX2, PF4, PGM1, PHACTR3, PHF2, PI4KB, PNPLA8, POU1F1, PPARGC1A, PPM1F, PPP1R16B, PPP2R5B, PRKCB, PRPF39, PRPF8, PRPH2, PTGIS, PTGS2, PTN, PTPN23, PTPN6, PTPRC, RAB31, RAB33B, RARRES2, RBM4, RFFL, RFT1, RFTN2, RHOA, RHOQ, RIF1, RIN3, RPS6KA2, RPS6KB1, RSF1, RYR3, SCN5A, SCNN1B, SDR42E2, SEMA7A, SFPQ, SH2B2, SH3GLB1, SIRT7, SLA2, SLC4A9, SLC8A1, SMTN, SNAP23, SNX16, SOAT1, SORBS1, SPDL1, SPPL3, SPTBN5, SRF, ST6GALNAC2, STK4, SYT10, TARBP1, TAS2R39, TBC1D10C, TBX1, TBX21, TECR, TENM4, TET1, TFB1M, TGFB1, THUMPD2, TLN1, TLR9, TMEM97, TNFRSF1B, TNPO3, TONSL, TPX2, TRAF1, TRMO, TRMT6, TRPC4AP, TSC2, TSPO, UCHL3, VEGFA, VEGFB, VRK3, WDR62, WNT5A, WWTR1, XCL1, XRCC1, XRN1, ZDHHC24, ZDHHC3, ZDHHC5, ZNF345, ZNF639

Column: NIHMS1554664-supplement-Sup_DataSet_5.xlsx-GO_BD-Unnamed_23
Caption: top of the list by performing an incremental enrichment analysis (Methods, see Supplementary Data 4–**5**)  Supplementary Data 5 Gene ontologies of brain disorder risk genes based on cMAGMA
Genes (228): AARS1, ABCA3, ACAA1, ACAT1, ACTB, ADAM8, ADCY6, ADORA1, AGO2, AKR1C1, AKT1, ALKBH8, ANK3, ANKRD27, ARID2, ARL3, ASPH, ATF4, ATP1B1, AVP, BCAR1, BLM, BMP7, BNIP3L, BRINP1, CACNG2, CALCRL, CAMKK2, CASP3, CCAR2, CCL8, CCR7, CD226, CD40, CDK6, CDT1, CEBPB, CEP192, CHD7, CNOT1, COMT, COPS5, COX5B, CPEB3, CPT1C, CRK, CSK, CTNNBIP1, CTSH, CUL4A, CUL9, CXCL1, CXCL6, CYBA, CYLD, DDX1, DERL3, DSP, DUSP22, EDF1, EFNA4-EFNA3, EGR3, EHD1, EIF4A1, EIF4G1, ERP29, ETHE1, EZH2, EZR, FCER1G, FGFR1, FOXP1, GABRG2, GCKR, GOSR1, GPSM2, GRIK5, GRIN2A, GRK7, GSTM2, HACD1, HAND2, HDAC5, HIF1A, HNRNPK, HSPD1, IFNA2, IFT57, IGSF9, IL12RB1, IL1A, IL1B, IL2, IL23A, INPP5K, KCNA1, KCNB1, KCNJ3, KCNK2, KCNK6, KDM3B, KDM4E, KIFC3, KIT, KRAS, KYAT1, L3MBTL2, LANCL1, LCAT, LCE2B, LEO1, LEP, LIF, LMOD3, MAEA, MAN2B2, MAP2K7, MAPK6, MARK2, MCOLN1, MGAT4A, MRPL18, MTHFD1, MTOR, MXI1, MYLK2, MYO15A, MYO9A, NAPEPLD, NBN, NCDN, NCK1, NCOA6, NFATC2, NFX1, NKX2-1, NKX2-6, NPPA, NR1H3, NR2E1, NR2F6, NR4A1, NRG1, NUTF2, OSBPL2, P2RX7, PARP10, PDE4DIP, PIK3C3, PLXNA1, PML, POLR2B, POU2F2, PPARGC1A, PPP1R13B, PPP2R1A, PREX2, PRIMPOL, PRKAG2, PRKCE, PRKCZ, PRM1, PROS1, PRPF40A, PTGES2, PTK6, PXN, RAB3GAP1, RAB43, RCAN1, RGS9, RHOA, RIPPLY2, RNF125, RPS6KB1, RSRC1, RTF1, RTN4, RTN4R, SDC4, SEC22C, SERPINB6, SIRT1, SIRT4, SLC17A7, SLC26A5, SLC8A3, SMARCA2, SMG6, SNAP29, SNX1, SOX4, SPAG5, SPI1, SRF, SSBP2, STAP1, TAS2R1, TAS2R43, TDG, TENM4, TERT, TET1, TGFB1, TGFBR3, THBS1, TIPIN, TMC1, TOP2A, TP53INP1, TP73, TRDN, TRIT1, TRMT10A, TRPM1, TSPO, UBAP2L, UBASH3B, UBC, UBR1, UFD1, USP13, WBP2NL, YBX1, YBX3, ZAP70, ZDHHC1, ZDHHC14

Column: NIHMS1554664-supplement-Sup_DataSet_5.xlsx-GO_BD-Unnamed_24
Caption: top of the list by performing an incremental enrichment analysis (Methods, see Supplementary Data 4–**5**)  Supplementary Data 5 Gene ontologies of brain disorder risk genes based on cMAGMA
Genes (218): ABCC3, ABL1, ACACB, ACVR2A, ADCY3, ADRA2A, AKAP6, AKR1C3, ANG, ANK3, APOA1, APOA5, APOC2, ARAP2, ARC, ASIP, ATP1A3, ATXN3, BAX, BICD1, BMP7, C2CD5, CACNB2, CACYBP, CAMKK2, CARMIL2, CASP8, CATSPERG, CCL1, CCL21, CCL25, CD300A, CD40, CDC14A, CDC42, CDK5RAP3, CEACAM6, CELF4, CHD8, CHP1, CHRNA4, CKB, CLCN2, CPB2, CPSF1, CSK, CST2, CUL7, CYBA, CYP1A1, DAZAP2, DBH, DCPS, DGAT2, DYNC1I1, EDN2, EIF2AK2, EIF3E, ELOVL6, EMC9, ENO2, FABP4, FASTKD4, FCER1G, FMC1-LUC7L2, FYRD1, GAB2, GANAB, GBP1, GCK, GCM2, GLI1, GLI3, GNAT1, GNAT2, GNL3, GPI, GTF2B, GTF2F2, HDAC4, HNF4G, HNRNPC, HSPE1, IFNA1, IKBKB, IL20RB, IL36R, IL6ST, ING2, IPO5, IRS2, JAK3, JAM3, KCNJ3, KIF2B, LAMA1, LHX2, LRRC8E, LYN, MAGOH, MAP1LC3A, MAP2K7, MAPK3, MAPK7, MAPKAPK5, MARK1, MCAT, MIS12, MLYCD, MMD, MRPS10, MRPS30, MSH2, MUL1, MYF6, NAGS, NAV3, NFATC4, NFYC, NKX2-5, NOL3, NOS1AP, NOS3, NR2E1, NSD2, NUMBL, OGFOD1, OLA1, OLFM2, OPN1SW, P2RX7, PAIP2B, PARD6A, PDCD10, PDGFB, PEX11A, PGM3, PIK3R2, PLCG1, POMZP3, PON3, PRKACA, PRKCA, PRKD1, PRKG1, PRM3, PTGES, PTPRB, PUS7, RAB39A, RAF1, RAPGEF3, RBL1, RBM11, RBM14, RCOR1, RNF126, ROCK1, RTN4, RWDD3, S100B, SCRIB, SEC24B, SETD1A, SH3GLB1, SIRT6, SLC18A2, SLC1A3, SLC4A5, SLC8A3, SMAD3, SMAD7, SMC4, SPP1, SRF, SRMS, SSBP3, ST6GAL1, STARD3, STRAP, STX2, STX3, TAS2R20, TBC1D23, TBL1XR1, TBPL1, TBX1, TBX20, TDG, TEKT2, TGM7, TH, THRA, THUMPD2, TIMP4, TINF2, TP63, TP73, TPM2, TPR, TRIM28, TRMT11, TRMT44, TRPV1, TRPV4, TSPAN2, TUBB1, ULBP1, USP10, USP45, USPL1, VCL, WRN, XRCC5, ZDHHC12, ZDHHC16, ZDHHC21, ZNF365

Column: NIHMS1554664-supplement-Sup_DataSet_5.xlsx-GO_BD-Unnamed_25
Caption: top of the list by performing an incremental enrichment analysis (Methods, see Supplementary Data 4–**5**)  Supplementary Data 5 Gene ontologies of brain disorder risk genes based on cMAGMA
Genes (207): ACSF3, ADAM9, AFMID, AKAP6, AKT2, ALDOA, ALKBH5, APOA2, APOA4, APOC4, APOE, ARHGEF2, ATP5F1D, AXIN1, BMP4, BNIP1, BPI, BRD4, C3AR1, C6, CACNA1I, CACNB3, CALB1, CALCA, CCL21, CCNT2, CD28, CD79A, CDC14B, CEACAM5, CENPX, CHMP3, CHP2, CHRNA3, CNOT1, CNOT3, COPB1, CRB1, CREB1, CS, CST1, CYP1A2, DDX6, DEPDC5, DGAT1, DLX2, DNAJB2, DUSP1, ECM1, ELOB, EPB41, EXOSC7, FABP4, FLT3, FN1, FNBP1L, FTH1, FZD3, GABRA4, GALK1, GHRHR, GNMT, GPLD1, GRM3, HCN1, HDAC5, HDAC9, HES5, HM13, HMOX2, HPX, HSD17B11, HSP90AB1, IFNA7, IFT57, IFT74, IL12B, IL6, IRF3, IRS2, JAK3, JAM3, JTB, KAT2B, KDR, KIF13B, KIF14, KIF5A, LAMTOR3, LCE3D, LRRC8C, MAK, MAPK8IP3, MCCC1, MDH1, MED17, MEF2A, MEIOB, METTL22, MTOR, MYBPHL, MYCN, MYF5, NDRG4, NDUFAF1, NDUFB7, NECTIN1, NEDD4L, NFATC2, NGFR, NKX3-1, NME5, NMT2, NOP53, NRAS, NRG1, NTSR1, OXT, PARP1, PDE3B, PDGFB, PDZK1, PKNOX2, POR, PPARGC1A, PPP2R3C, PPP3CB, PRKACA, PRKACB, PRKAR1A, PRKCD, PRMT5, PRMT7, PROX1, PRXL2B, PSEN1, PTGIS, PTPN23, PUM2, RAB29, RAB3GAP2, RAD51, RAPGEF1, RBM4, REEP1, RFFL, RFWD3, RFX3, RIMS1, RMI1, RNPS1, RPS19, RPTOR, RXRA, SCRIB, SFPQ, SH2D4A, SIRT2, SLC26A6, SLC35H1, SLC4A3, SOD1, SORBS1, SOX6, SPATA7, SPI1, SPON2, SPTLC3, SRI, SRR, STAMBP, STAR, STAT3, STX1B, SUPT16H, SUPT5H, TAS2R30, TBC1D22A, TBX15, TESK2, TIMP2, TINF2, TNFSF13, TNP2, TRHDE, TRIAP1, TRMT10A, TRPV4, TSC2, TTC17, TUBB4A, TUT4, TYR, TYRP1, UNC13B, VAV2, VEGFA, VPS18, WDR4, WIPI1, XRCC5, ZDHHC22, ZDHHC3, ZFPM2, ZMIZ1, ZMYND8, ZNF326

Column: NIHMS1554664-supplement-Sup_DataSet_5.xlsx-GO_BD-Unnamed_26
Caption: top of the list by performing an incremental enrichment analysis (Methods, see Supplementary Data 4–**5**)  Supplementary Data 5 Gene ontologies of brain disorder risk genes based on cMAGMA
Genes (203): ACP5, ACTN1, ADCY9, ADCYAP1, AGO3, AGTPBP1, AGXT, AKR1C4, AKT1, ALDOC, AP1B1, APOBEC1, APOC3, AQP9, ASNS, ATXN1, BCAS3, BIN3, BLK, BMP8A, BNIP3L, BUD23, CACNB2, CAMK1D, CAMTA1, CASR, CATSPER3, CBL, CBR1, CCAR2, CCDC6, CCL20, CCND3, CDC6, CEBPB, CEMIP, CENPX, CFHR2, CHD7, CHMP3, CLRN1, CNOT2, CREB1, CREM, CRTAM, CRYBA1, CS, CSK, CTR9, CWC22, CXCL9, CYTH1, DAG1, DBN1, DGAT1, DLL4, DPM2, ELF1, ELOVL1, ERBB3, FASTKD1, FCGR2B, FOS, FOXN1, FOXP2, FSTL4, GABRR2, GATA4, GGA2, GLI1, GLT8D1, GPHRA, GPRC5B, GRIK5, GSK3A, GSTM2, H1-8, HDAC5, HDAC9, HHEX, HIF1A, HNF1A, HNRNPC, HPCA, HPS4, HR, IDO2, IFNA14, IL4, INHA, ITCH, ITGB3, IVL, KARS1, KAT8, KCNN2, KCNS2, KCTD7, KHSRP, KIF14, KIF26B, KIF2A, KITLG, KLF1, LMOD2, LRRC8D, LSM1, LYPLA1, MAP2K7, MAPKAPK3, MARK2, MARK3, MEPCE, METAP1, METTL2B, MIIP, MRPS14, MSH2, MTMR3, MYO9B, NCAPH, NDRG4, NPFFR2, NPPA, NR2E1, NTRK3, NUPR1, OCA2, OLFM2, OSGEP, PAX1, PDCD10, PGR, PI4K2A, PIGU, PITX1, PITX2, PMP2, POLR2H, PPP1R37, PRG2, PRKAR2A, PROX1, PSEN1, PTGER3, RAPGEF2, RBX1, REXO2, RFFL, RIF1, RILPL1, RIPK3, RTF1, SCCPDH, SDF4, SEC61B, SFRP1, SHISA9, SLC17A7, SLC2A4, SLC7A6, SMARCA4, SMYD2, SNAP25, SNAP29, SPTBN4, SRPK1, STAT3, STAT6, STRC, SYT5, TAS2R31, TAS2R60, TBC1D17, TDRD5, THOC3, THRA, TNFSF13B, TNFSF4, TNR, TRAF3IP2, TRAPPC12, TRMT44, TRPV4, TSPO, TULP1, TUSC2, TYSND1, USH2A, USP22, VAMP4, VCPKMT, VEGFA, VPS35, VPS36, ZBTB16, ZDHHC16, ZDHHC23, ZDHHC24, ZFAT, ZNF24, ZNF346, ZW10

Column: NIHMS1554664-supplement-Sup_DataSet_5.xlsx-GO_BD-Unnamed_27
Caption: top of the list by performing an incremental enrichment analysis (Methods, see Supplementary Data 4–**5**)  Supplementary Data 5 Gene ontologies of brain disorder risk genes based on cMAGMA
Genes (196): ACSM2B, ADAM10, ADAMTS1, ADRB1, AKT3, ANKRD27, APOA2, APOE, ARID1B, ASF1A, ATAD5, AURKA, BACE2, BBC3, BFAR, BLNK, BLVRA, CACNA1D, CALHM1, CAMK2B, CBX5, CCAR2, CCNT2, CCR7, CCT8, CD40, CD59, CDH1, CDH9, CDK5RAP3, CENPS, CHRNE, CITED2, CLCF1, CLDN18, COMMD9, CORO1A, CRH, CRMP1, CTH, CXCL17, DDX19A, DHODH, DNAJC2, DNAJC5, DRD2, ECT2, EIF2B4, EIF4ENIF1, ELL, ESRRA, ETF1, EXOSC5, FERMT2, FERMT3, FGG, FRK, GAS6, GATAD2A, GCK, GDF3, GNAI2, GNAS, GSTM2, GUCA1B, H3C13, HAGH, HBS1L, HIPK3, HIVEP1, HMGCR, HMGN1, HNRNPK, HOXD13, HPGDS, HSD3B1, HSP90AA1, HTR2A, HVCN1, ID1, IFNA13, IGF1, IGF1R, IL17RB, IL18R1, IL2, IL5, INS, ITGB8, JAK2, JAK3, KCNA2, KCNC2, KCNJ10, KDM2B, KIF14, KIF15, KLF6, LEP, LRP1, LSS, LUC7L3, MAPK14, MBD3, METTL4, MIEN1, MINDY2, MMACHC, MSH2, MTSS1, MYO7A, NCK2, NDUFB10, NECTIN1, NEDD4, NFATC3, NKX2-5, NR1H2, OPN1SW, OXSR1, PARP1, PAWR, PF4, PIK3R2, PLAA, PLCG1, POLB, POMGNT1, PPARGC1A, PPP1R12A, PRDM1, PRKACG, PRL, PSEN1, PTN, PYCARD, RAP1A, RAP1GAP, RCAN2, RHOD, RIPK2, RPL6, SCAP, SCARB1, SCN1B, SETD1B, SETMAR, SIRT1, SLC12A4, SLC25A17, SLC26A5, SLC4A9, SLC8A1, SMARCA4, SPO11, SPRR3, SRF, STK11, STK3, STRA6, STX1A, STX4, SULF1, SULT1A3, SYNGR1, TAS2R38, TBC1D12, TBC1D22B, TET1, TET2, TH, THEM5, THRA, TNFSF11, TP73, TRIM32, TRIM9, TRMT10B, TRMT2A, TTBK1, TTLL1, TUBD1, TWIST1, UBA5, VAMP2, VAMP8, VANGL2, WDR4, WNT1, WNT5A, XCL1, XRCC3, ZDHHC14, ZDHHC17, ZFP36, ZP3

Column: NIHMS1554664-supplement-Sup_DataSet_5.xlsx-GO_BD-Unnamed_28
Caption: top of the list by performing an incremental enrichment analysis (Methods, see Supplementary Data 4–**5**)  Supplementary Data 5 Gene ontologies of brain disorder risk genes based on cMAGMA
Genes (195): AACS, ABAT, ABL2, ACADVL, ACSL5, ADAMTS2, ADCYAP1R1, ADD2, ADORA1, AEN, ALDOA, AMBP, AMBRA1, ANK3, APOL3, ARL3, ARL6IP5, ARPC3, ATAD5, ATG5, AXL, B4GALT1, BMAL1, BNIP3, CACNB3, CAD, CAPG, CCR2, CCT2, CD3E, CDH9, CEACAM1, CEACAM5, CENPW, CERK, CERT1, CHAT, CISH, CLASP1, CLDN5, CREB1, CREB3L3, CREBZF, CROCC, CTDP1, CTTNBP2, CUL4A, CYP1B1, CYP2C9, DCTN2, DDX23, DHFR, DNAJA3, DNAJC5, DUSP3, EEF1A2, EGFR, EIF2B4, ELL, EMC2, EP300, EPO, EREG, ETV2, EXOSC8, FABP5, FGA, FOXP1, FRS2, FXR2, GABRG2, GAPDH, GCK, GCKR, GFRAL, GNAT1, GPI, GRIK5, GRIN2B, H3C14, HMGCR, HNRNPM, HSD17B1, HSD3B2, ID2, IFNA17, IFT27, IL11, KAT2A, KCNC2, KCNJ11, KIF27, KPNB1, LRIG2, LSM11, LTK, LYPD1, MACROH2A1, MAP1LC3A, MAP3K4, MEF2A, METTL2B, MIF, MOV10L1, MPV17, MTHFD2, MUS81, MYO3B, MYO5B, MYO9A, MZF1, N4BP2, NECTIN2, NFE2, NFE2L2, NFE2L3, NOP53, NR1D2, NR4A3, NSD3, OSBPL9, P2RX7, PARP10, PCID2, PITX2, POU4F3, PPARG, PPP1R12A, PPP1R9B, PRDM16, PRKAA1, PRKCD, PRKCE, PRKD2, PROX1, PTGER3, PTGIS, PTN, PURA, RAB3GAP1, RAF1, RB1CC1, RBM24, RELA, RGS4, RIOX2, RIPK2, RNF112, RNMT, RPLP0, RTN4, RTP2, SAG, SEC22A, SH2B1, SLC12A5, SLC2A4, SOS1, SPIN1, SPRR2D, SRI, STARD9, SUPT4H1, SYT4, TAT, TBC1D10C, TBP, TDG, TDP2, TEK, TENM2, TERF2, TET2, TFIP11, TGFBR1, TNFRSF1A, TNN, TPX2, TRIB2, TRIM24, TRMT61A, TRMU, TSPAN12, TTBK2, UGT1A1, USP6, VAMP1, VTI1B, WAC, WNT2, XCL2, ZBTB16, ZDHHC11, ZDHHC21, ZNF326

Column: NIHMS1554664-supplement-Sup_DataSet_5.xlsx-GO_BD-Unnamed_29
Caption: top of the list by performing an incremental enrichment analysis (Methods, see Supplementary Data 4–**5**)  Supplementary Data 5 Gene ontologies of brain disorder risk genes based on cMAGMA
Genes (188): ABCC10, ABCG1, ABL1, ACD, ADRB3, AGTPBP1, AHCY, AKAP8, AKR1B15, ALG9, ANXA1, AP3B2, APOL5, AQP2, ARNT, ATF7IP, ATXN3, AVPR1A, AXIN1, BAG5, BAX, BCL2L12, BMAL1, C10orf71, C1QL4, CACYBP, CAMSAP3, CARM1, CASP8, CATSPER2, CCKBR, CCL25, CCZ1, CD2, CD28, CDH26, CDK6, CENPS, CHCHD3, CHD5, CHFR, CLCN2, CNN3, CREB1, CTH, CXCL14, DERA, DERL2, DLG4, DROSHA, EED, EGFR, EIF4E, ERBIN, ERCC6, EXOSC9, F11, FAR1, FIBP, FKBP8, FMC1-LUC7L2, FMN2, FOXC1, GALK1, GNAI2, GPM6A, GPR84, GRB14, GRIN3A, GSTM1, HIRA, HMGCR, HNRNPC, HYAL2, IFNA4, IFT20, IL1B, ILF3, ING3, INTS13, JUN, KAT2B, KCNAB1, KCNJ4, KDM2A, KIF14, KIF3A, KRAS, LCMT2, LFNG, LGALS3, LIMA1, LIPE, LPXN, MAP1LC3A, MAP2, MAP2K1, MAPKAPK5, MARK3, METRNL, MPL, MSH6, MYO5A, NAPB, NASP, NCKAP1, NDE1, NDEL1, NFATC4, NGEF, NHERF1, NKD1, NKX2-1, NOD1, NOP56, NPPA, NR2F1, NSFL1C, PABPC4, PAX4, PDK1, PFN4, PHF5A, PITX1, PKD2L1, PKMYT1, PML, PPARG, PPARGC1A, PPP1R17, PRDM16, PRKCA, PRKCD, PRMT5, PRPF39, PSENEN, PSME4, PTN, PTPN22, PYCARD, RAB23, RAD51D, RAP1A, RARB, RBP4, REEP6, REXO1, RGS2, RHD, RPS27L, RYR1, S100B, SBNO2, SCTR, SDC4, SEC24A, SEMG2, SETD6, SFPQ, SLC12A4, SLC27A5, SNAP23, SNPH, STK39, TAGLN2, TAS2R50, TERT, TGFB1, TGM4, THRAP3, TPI1, TPX2, TRMT10B, TWF2, TYRP1, UBB, UBE2M, UQCRB, USH1G, USP30, UVSSA, WAPL, WNT1, YWHAE, ZDHHC18, ZDHHC22, ZFYVE21, ZNF451

Column: NIHMS1554664-supplement-Sup_DataSet_5.xlsx-GO_BD-Unnamed_30
Caption: top of the list by performing an incremental enrichment analysis (Methods, see Supplementary Data 4–**5**)  Supplementary Data 5 Gene ontologies of brain disorder risk genes based on cMAGMA
Genes (178): ABCC3, ACSM2B, ACTB, ACTN2, ACTR3, ADCY2, ADCY6, ADPRS, AGO2, ALOX5AP, ANXA1, ATP1B3, ATP6V0A4, B4GALT7, BAZ2A, BEST3, BMPR1A, BTBD18, C1QTNF1, CACTIN, CAD, CALCRL, CASTOR1, CATSPER1, CCL28, CCT2, CD276, CDC6, CDH15, CDK5RAP1, CHCHD2, CHP1, CLASP1, CNR1, COX6A2, CPSF6, CREB1, CROCC, CTNNBL1, CYP1A1, DAG1, DDX1, DECR1, DLX1, DNAJC5, DNM2, DOT1L, DVL1, EGFLAM, EGR2, ELOB, ELOVL2, ENO2, FCER1G, FER, FGFR1, FMC1, FOXM1, FOXO3, FOXP1, GABRA4, GEN1, GJA1, GNAT2, GNB3, GPS2, GSK3A, GSTM3, H1-8, H2BC18, HDAC4, HES5, HNRNPC, IFT56, IL2, IL40, ITGAX, KCNK9, KDM4D, KIT, KLC1, KLC2, KMO, LDLR, LEO1, LGALS3, LHX2, LIMCH1, LRP8, MACF1, MACROH2A1, MAP6D1, MAU2, MFNG, MITD1, MRTFA, MSH2, MT3, MTMR4, MUC1, MUC7, MYDGF, NBN, NCOA2, NF1, NFATC2, NLGN1, NODAL, NOS1AP, NRXN2, NSF, NUCKS1, OCA2, OPRK1, OXSR1, P2RX4, P2RX7, PATZ1, PDC, PDE6G, PHF13, PHF21B, PKP2, PLA2G4F, POLD1, POU1F1, PPARGC1A, PPP1R13L, PPP1R9B, PRDX1, PRKAR2A, PRKCD, PRMT2, RAPGEF2, RBP1, RFK, RHOA, ROCK2, RPN2, RSAD2, RXRA, S100A9, SCAF8, SEMG1, SESN2, SLC2A4, SLC4A3, SLC8A2, SMARCA4, SMARCE1, SNAP25, SOAT2, SOX6, STX4, STXBP3, STXBP4, TBL2, TBX15, TEAD1, TICAM1, TNFAIP3, TNFSF4, TNRC6A, TOM1L1, TOP1, TRMT61A, TRMT61B, TRPV1, TSPAN32, UBN1, USP15, VAPA, VDR, YY1, ZAP70, ZDHHC11B, ZDHHC23, ZNF365

Column: NIHMS1554664-supplement-Sup_DataSet_5.xlsx-GO_BD-Unnamed_31
Caption: top of the list by performing an incremental enrichment analysis (Methods, see Supplementary Data 4–**5**)  Supplementary Data 5 Gene ontologies of brain disorder risk genes based on cMAGMA
Genes (169): AARS1, ABAT, ABCD2, ACAT1, ADRB3, AGO1, AGT, AKR1C3, ALG6, ANO1, ANXA1, APOE, ARAP1, ASIC1, ATXN7, BRAF, BRINP1, CA9, CAMSAP2, CCN5, CDH3, CDHR1, CDK4, CDKN2C, CHMP2A, CNN2, CNOT1, COG7, CREB1, CTCF, CXCL13, CYP1A2, CYP4F2, DCUN1D2, DPPA3, EPB41L5, EPB42, ETFB, EXD2, EXOSC6, FANCM, FECH, FHOD1, FKBP6, FOXO3, FUT8, GABRA4, GAPDH, GATA3, GCN1, GHR, GNA13, GNB5, GPHRA, GPLD1, GRAP, GRIN2B, GSK3B, H3C15, HACD2, HBEGF, HES2, HMGCR, HNF1A, HRH3, HSP90AA1, HSPB1, IFIT1, IFNA6, INHA, ITGA8, ITIH3, IZUMO1, KALRN, KARS1, KAT2B, KCNA1, KCNS3, KDR, KIF24, LCMT2, LGALS1, LILRB2, LMX1A, LRRC10, LYN, MAP2K5, MELK, MPST, MTOR, MUL1, MXD1, MYL4, NAPG, NDRG2, NDUFS2, NECTIN1, NECTIN2, NME5, NOD1, NPPA, NR4A3, NUBP2, OGDH, OPTN, OSBP2, PIK3R3, PKN2, PLRG1, PPARGC1A, PPP1R9B, PPP2R5A, PPP2R5B, PRKAG2, PRMT2, PSMA6, PTPN22, RAB2A, RAB7A, RACGAP1, RBBP5, RGS4, RIPK2, RNF40, RNMT, RORA, RORB, RRAS, SBNO2, SHLD2, SIRT1, SIRT4, SLC11A2, SLC41A1, SLC46A2, SMARCA4, SMC4, SMYD3, SPAG5, STAT3, STX2, SYT17, SYT6, TAS2R13, TDRKH, TEP1, TGFB1I1, THADA, TINF2, TMC6, TMEM108, TMEM33, TNPO1, TOPORS, TRAF4, TRMT1, TRMT10C, UBR5, UNK, USP44, VAC14, VAV3, VRK1, WNT1, YJU2, YWHAE, ZDHHC17, ZDHHC23, ZMYM2

Column: NIHMS1554664-supplement-Sup_DataSet_5.xlsx-GO_BD-Unnamed_32
Caption: top of the list by performing an incremental enrichment analysis (Methods, see Supplementary Data 4–**5**)  Supplementary Data 5 Gene ontologies of brain disorder risk genes based on cMAGMA
Genes (167): ADORA2B, AKAP8, ANKRD27, ANO3, AP3D1, APOA1, APOC1, APOD, ARHGAP10, ASH1L, BAG5, BIRC5, BLM, BLNK, BMPR1A, CAMSAP3, CAPRIN2, CARM1, CD53, CDH15, CHMP1A, CHMP4C, CHRNA3, CIB2, CIRBP, CLDN18, CNN2, CNOT7, CNR1, COL5A3, COX6A1, CRY2, CSE1L, CSRNP2, CTR9, CUL2, CXCL16, CYP4A11, CYP4V2, DDC, DERL3, DIS3, DLL4, DNAJA1, DNAJC2, DPPA3, DSG3, EDN1, EFHC1, EGR1, EIF4G1, EN1, EPM2A, ERO1A, ERP29, ESPN, ESRRB, FBL, GABRR2, GALR2, GAS6, GNAT3, GNGT1, H6PD, HCAR2, HPX, HSP90AB1, HSPB1, HTR2B, IARS2, IFNA8, IL1B, IL6, IMPDH1, INVS, IZUMO1R, KAT2B, KCNK3, KIF13B, KMT2A, KPNB1, LARS1, LRP5, MAP2K1, MAPK14, MIF, MTBP, MTFMT, MYLK, MZF1, NCOA5, NEDD4, NFE2, NHERF1, NKX2-1, NKX2-3, NOP53, NPR3, NR4A3, NRDC, NSUN3, P2RX4, PAFAH1B3, PDHA2, PIK3R2, PITPNM2, PPBP, PPIE, PRKCD, PSME3, PUM1, RASAL3, RHEBL1, RIF1, RNF40, RTCB, SALL1, SF3B1, SHLD3, SIRT2, SLA, SLCO1B3, SMPD3, SOX18, SOX4, SPTBN1, SPTBN5, SRD5A1, SREBF1, SRMS, SRPK2, STAG3, STIMATE, STX11, TANK, TBX2, TENT4B, TESPA1, TET3, TGFBR1, TGM6, THBS1, THRB, TLN1, TNFAIP3, TNFRSF1A, TP73, TPX2, TRIP4, TRMT61B, TTBK2, TULP1, TUT4, TWF2, UCHL1, UCN, USP33, VPS18, WFS1, WNT10B, XBP1, YBX3, YIPF2, ZDHHC11, ZDHHC17, ZFP36, ZMYND8

Column: NIHMS1554664-supplement-Sup_DataSet_5.xlsx-GO_BD-Unnamed_33
Caption: top of the list by performing an incremental enrichment analysis (Methods, see Supplementary Data 4–**5**)  Supplementary Data 5 Gene ontologies of brain disorder risk genes based on cMAGMA
Genes (154): ACE, ADAM8, AFDN, AGO4, AGRN, AIPL1, AKT1, AMIGO2, AMPD2, ANP32B, ANXA5, AQP1, ATG14, ATG4D, BAG1, BAX, BNIP1, C3AR1, CCAR1, CCN3, CD36, CHMP2A, COASY, COX17, CRY2, CTNNA2, CXCL3, CYLD, DPM3, DUSP26, E2F7, EBI3, EME2, EP300, EZH2, EZR, FASTKD4, GABRG2, GATA3, GCM2, GHSR, GLG1, GPAM, GRHL2, GRIK2, GSK3B, GSTP1, HEXB, HIPK3, HSPH1, HYAL2, IL1B, IL33, IRS2, ITCH, KCND3, KCNN2, KIF1A, KIRREL3, KLHL22, KMT2D, KRT1, LAMB2, LGALS13, LSM7, MAK, MAP2, MAPK1, MAPK6, MAPK7, MAPK8IP1, MAVS, METTL6, MFNG, MTOR, MUL1, MYO7A, MYOG, NAPA, NAPSA, NFATC3, NHERF2, NPC2, NR1I3, NR2E1, NUCKS1, PATZ1, PHACTR1, PHF2, PIK3CG, POMC, PPARGC1A, PPL, PPP1R15A, PPP3CC, PPP6R3, PRKAG2, PRKG1, PRLR, RAB11A, RC3H1, RELB, RGS2, RHAG, RIGI, RNF6, S100PBP, SERGEF, SF3B1, SLC11A2, SLC12A4, SLC16A10, SLC1A5, SMARCD3, SP100, SPI1, SQOR, SRCAP, SRD5A1, SREBF1, SRF, STK39, STRA6, STX4, SUFU, SUPT4H1, SYTL2, TAF6, TAS2R40, TDG, TDRD1, TET3, TGM3, THY1, TNFAIP3, TRIM28, TRMT1, TRMT112, TTLL1, UBA52, UBE2E2, UQCRQ, USP16, USP3, VAMP1, VANGL2, VAV3, VDR, VPS4A, WNT10B, ZBTB1, ZDHHC18, ZNF175, ZPBP2

Column: NIHMS1554664-supplement-Sup_DataSet_5.xlsx-GO_BD-Unnamed_34
Caption: top of the list by performing an incremental enrichment analysis (Methods, see Supplementary Data 4–**5**)  Supplementary Data 5 Gene ontologies of brain disorder risk genes based on cMAGMA
Genes (154): ACADVL, ADAMTSL4, ADGRF5, ADORA2A, AFDN, AKIRIN2, AKR7A2, AKT1, AMPD1, AQP1, ARFGEF3, ATAD2B, BAX, BLK, BLOC1S4, CALD1, CAMKK2, CATSPER1, CCL21, CCNT2, CCR2, CDH11, CDK5RAP3, CDKN2C, CEBPA, CENPS-CORT, CFAP418, CIRBP, CKB, CLDN18, COMT, COX8A, CXCL5, CYP1B1, CYP3A5, DKK1, DNM3, EFNB2, EGR2, EIF2AK3, EP300, ERBIN, ERF, EVPL, EXOSC6, EZH2, FABP3, FBL, FCER1G, FEZF2, FOLH1, GCG, GCK, GCN1, GNG11, GNL3, GREM1, GSTP1, HDAC7, HMGCR, IGF2, ITGB5, JAK3, KAT6A, KDM4E, KEAP1, LAMA5, LRRC8A, LSM4, MAPK14, MARK2, MDM2, MECOM, MINDY1, MMD, MTOR, MTRFR, MYH7B, MYO9A, MYRF, NAPA, NCOA5, NLRC4, NME5, NOP14, NOS1AP, NR3C1, NSUN6, NT5DC3, OSBPL8, OTUB1, PADI2, PDE4D, PDILT, PFKFB2, PIAS4, PIGC, PLA2G1B, PLCB1, PLS1, PMM1, PPARG, PRKCA, PRKD1, PRPH2, PSEN1, PSPH, PTPN11, PTPRE, RAG1, RBP4, RGS4, RNF111, RPS27A, SAG, SFPQ, SFRP1, SLC12A5, SLF1, SNAP47, SPCS1, SPTBN5, SRF, STAR, STAU1, SYNCRIP, TAS2R39, TFAP2A, TFIP11, THAP1, THBS1, TICAM1, TMEM14C, TNKS2, TP53, TP53BP1, TP63, TRDMT1, TRMT10C, TTC28, TTLL12, TYRP1, UBE2R2, UFD1, VEGFA, VPS18, VPS35, VPS4A, VSIR, YY1, ZC3H15, ZDHHC11B, ZFYVE19, ZP3

Column: NIHMS1554664-supplement-Sup_DataSet_5.xlsx-GO_BD-Unnamed_35
Caption: top of the list by performing an incremental enrichment analysis (Methods, see Supplementary Data 4–**5**)  Supplementary Data 5 Gene ontologies of brain disorder risk genes based on cMAGMA
Genes (154): ABCC10, ABHD17C, ABL2, ACADM, ACAP1, ACHE, ADD1, AK1, APEX1, APOB, APOBEC3G, APOC2, APOH, ARL3, ARL8B, AUP1, BCL2, BLOC1S6, BMP4, CAPRIN1, CARF, CATSPER4, CBFA2T3, CDH13, CDK10, CECR2, CFHR2, CFL1, CHMP1A, CLCN2, CLSPN, CMTM3, CNTN2, COL16A1, COL19A1, COL3A1, CPLX2, CRH, CRMP1, CTNNA2, CYP1A1, DDX5, DHX9, DIMT1, DLG4, DNMT3A, DPEP3, DUS4L, DUSP1, ERLIN1, EXOC5, EXOSC2, FAHD1, FGF8, FGG, FLT3, FTSJ3, GABRR2, GALNT16, GHRHR, GLI2, GLI3, GNAT2, GNRH1, GRIK5, GRM6, GSK3B, GTPBP4, HCN1, HPSE, HR, HRH2, HSPD1, IDE, IGFBP5, IL2, IL23A, INS, KCNJ10, KIF20A, KIF22, KLF6, LAMP1, LAMTOR3, LIF, LRP8, LYL1, LYN, MAPK1, MDH2, MFGE8, MRPS34, MTHFD1, NBEAL2, NCOA1, NEUROD2, NFATC4, NIN, NKX2-1, NR4A1, NR4A2, NSUN3, NTRK3, ORMDL2, OTULIN, PABPC1, PAX4, PER2, PHACTR1, PHACTR2, PI4KA, POLDIP3, PPBP, PPP2R5D, PRKAA1, PRKCZ, PSEN1, PTF1A, PTK2, PTK7, PXN, RAB5C, RAMP2, RNF4, RORA, RPA1, RTEL1, SIRT2, SLC22A7, SLC2A3, SLC8A2, SORBS3, SOX4, SOX5, SPRED1, SRD5A1, STAT3, STC2, TAS2R43, TNFRSF11A, TRIM21, TRIM29, TRIM8, TRMT9B, UBXN11, UCK1, ULBP2, USP6, VEGFA, VIPR1, WNT1, WNT5A, XCL1, YIPF2

Column: NIHMS1554664-supplement-Sup_DataSet_5.xlsx-GO_BD-Unnamed_36
Caption: top of the list by performing an incremental enrichment analysis (Methods, see Supplementary Data 4–**5**)  Supplementary Data 5 Gene ontologies of brain disorder risk genes based on cMAGMA
Genes (150): ABCB6, ACAT1, ACTR5, ACVR1, ADAM8, AGTR1, ANXA9, APOBEC3H, ASPH, ASTL, ATAD2B, BCHE, BCL2, BMAL1, BRMS1, BST1, CBLL1, CCAR2, CCBE1, CD79A, CDK5RAP3, CEP128, CHCHD3, CMA1, CNGB1, CRB1, CTTN, CYP1A1, CYP1A2, DAGLA, DDC, DDRGK1, DGAT2, DNM2, DNTT, DRD2, EDEM2, EGR3, EPCAM, EZH1, FAM162A, FCGR2B, FGA, FLRT1, FLT3LG, GABRG2, GLI2, GNAI2, GNAS, GRIP1, GSS, GUCA1C, HADHA, HDAC4, HIPK2, HOXB13, HSP90AA1, HSPA9, HSPH1, IDI2, IFNG, IFT57, IGSF9, IL6, INPP5K, INS, INSR, ITGB3, KCNG2, KIDINS220, LAIR1, LAMA4, LDLR, LHPP, LHX2, LLGL2, LMX1A, MAPK3, METTL6, MTMR4, MYBPC2, NCOA5, NDUFA2, NECTIN4, NFATC2, NMT1, NOP2, NRXN2, NTRK3, NUP133, OR2A4, PASK, PDGFRB, PF4, PIN1, PKM, PKN1, POGZ, POU3F2, PRDX5, PRKAA1, PRPF3, PTPN22, PTPRJ, RAF1, RALY, RBX1, RC3H1, RHOA, RPE65, RPLP0, RPTOR, RRAGC, RTN4, SEMA4C, SEZ6L, SIRT1, SIX2, SMARCA4, SMARCD3, SNAP25, SNX3, SPRR1B, STN1, STX10, SULF1, TAS2R20, TBC1D14, THBS1, TNFSF13, TRIP11, TSG101, TTC8, TUBA1B, TUT4, TXK, UCHL1, UNC13A, UQCR10, VPS4A, VTI1A, WNK4, WNT5A, XCL1, XPR1, YWHAE, ZFAND2B, ZFAND6, ZNF622, ZRANB3

Column: NIHMS1554664-supplement-Sup_DataSet_5.xlsx-GO_BD-Unnamed_37
Caption: top of the list by performing an incremental enrichment analysis (Methods, see Supplementary Data 4–**5**)  Supplementary Data 5 Gene ontologies of brain disorder risk genes based on cMAGMA
Genes (144): ACD, ACHE, AEBP1, AFDN, AGO2, AKT1, ALOX12, ANKRD27, ARL6, BCL6, BEST3, BMAL1, BRAP, BRD1, CD300A, CDHR1, CDIP1, CDK4, CDK9, CHRNB4, CIB2, CLEC4A, CNGA3, CPT1A, CS, CTSW, CXCL1, CXCL17, CYP1A2, DAP3, DEAF1, DHPS, DHX29, DICER1, DLG4, DNAH1, DNAJB11, DPM2, DSN1, ECE1, EIF4G1, EMX1, EPAS1, EPDR1, ESYT2, GABARAPL1, GALK1, GAS6, GMEB2, GNAS, GSK3B, HACD3, HAVCR2, HMGCR, IL36A, IL4, IMMP2L, IREB2, IRGM, JAK3, KIF3C, KIFC3, KPTN, KRAS, LEPR, LPCAT2, LRP2, LRP8, LRRC4, MAP2K1, MAP2K5, MAPK8IP1, MCCC1, METTL2A, MGRN1, MTHFD1L, MTHFR, MTSS2, MYOD1, N4BP1, NCKAP1L, NFKB2, NKX3-1, NSD2, NSUN6, OPTN, ORMDL1, OSBPL10, PAK1IP1, PAN2, PARP10, PHB2, PITPNM2, PLXNA1, POFUT1, PPP1R8, PRKAR1A, PRKCZ, PRKD1, PRKN, PRLH, PRMT2, PTGS2, RAE1, RAP1GAP, RBM25, RFXANK, ROR1, RPS3, SETD2, SH3GLB1, SIDT2, SLC4A10, SMC3, SMG6, SNCA, SNX14, SPRR1A, SPTB, SQSTM1, SRSF6, STAT3, STAT6, STX5, SYT4, TAS2R30, TBX18, TEK, TENT2, TMEM33, TNK1, TNR, TNRC6B, TP53, TRDMT1, TRIM8, TRPC1, TRPM4, TTN, TUBGCP3, UBTF, USP43, XCL2, ZNF236

Column: NIHMS1554664-supplement-Sup_DataSet_5.xlsx-GO_BD-Unnamed_38
Caption: top of the list by performing an incremental enrichment analysis (Methods, see Supplementary Data 4–**5**)  Supplementary Data 5 Gene ontologies of brain disorder risk genes based on cMAGMA
Genes (145): ACADM, ACVR1, ACVR2B, ADGRL1, AGT, AKT1, AMPD3, ANO1, ANXA1, APEX1, APOA2, ARG2, ATF6, ATN1, ATP7B, B4GALT2, BARHL2, BMF, BMP4, BRAF, BRD4, CAMSAP1, CBFB, CBR4, CD209, CD226, CDC25B, CDC25C, CDH11, CDHR1, CDKN2D, CDX1, CEACAM6, CHRNB4, CLEC12A, COXFA4, CRLS1, CRY2, CTSG, CXCL10, CYLD, DMRTA2, DNMT3B, DYNC1LI2, DYRK1A, EARS2, ENO3, EPHB4, ERBB4, ESAM, EZH1, FAAP20, FKBP15, FTSJ3, FZD2, GBA1, GET4, GNAT1, GNAT2, GRIN2A, GSK3B, HAP1, HES5, HNF1A, HSP90AB1, HSPA8, HTR1A, HTR1B, ICAM1, ID2, IL12B, IL13, IL5, INAVA, IPO8, IRAG2, IST1, KIF21B, KLF5, KMT5B, LCE1D, LDHA, LDLR, LFNG, LSM1, MAPK1, MAPK14, MAPRE3, MGLL, MLX, MMUT, MPL, MYO7A, NAPA, NBN, NDE1, NOS1, NUS1, OLFM3, PARP2, PCARE, PCSK5, PDIA2, POU1F1, PPARG, PPARGC1A, PPM1B, PRKACA, PRKCD, PRKD1, PSMD9, RAB7A, RARB, RASAL2, RC3H1, RECQL5, RPLP0, S100A7, SIRT5, SLC22A14, SLC8A3, SNX14, ST3GAL6, ST8SIA5, STX3, SULF2, TAS2R31, TDG, THBS1, TLR4, TNFSF14, TOB1, TP73, TRMT9B, UQCRQ, UROD, USP16, VEGFB, VPS33A, WDR1, WNT1, YEATS4, YWHAE, ZBTB1, ZC3HC1

Column: NIHMS1554664-supplement-Sup_DataSet_5.xlsx-GO_BD-Unnamed_39
Caption: top of the list by performing an incremental enrichment analysis (Methods, see Supplementary Data 4–**5**)  Supplementary Data 5 Gene ontologies of brain disorder risk genes based on cMAGMA
Genes (141): ACSBG1, ACTN1, ADAM15, AFG1L, AGT, ALDOC, ANGPT2, APOE, ASIC1, BET1, C5AR1, CALM3, CALR, CATSPER4, CCZ1, CD40, CDH13, CETN3, CITED2, CMA1, CMPK2, CNOT6L, CNTF, COQ5, CPB2, CPT1A, CTCF, CXCL11, DEK, DERL3, DOT1L, ELOVL4, EPAS1, ERCC2, ESRRB, ETFRF1, FBXW7, FDPS, FES, FGFR1, FKBP6, FLT3LG, FOXO3, GAR1, GAS6, GCG, GLRA3, GOLGA4, GRB7, HDAC4, HDAC5, IFNA21, IL33, ITPKB, JOSD2, KCNS1, KIRREL3, KMT2A, KRT2, LRP1, MAP1LC3B, MAPRE3, MAST2, MCEMP1, MRPL15, MRPL22, MUC1, MYH10, MYO3B, MZB1, NFKB1, NOS1, NPHP3, P4HB, PAICS, PAM, PDGFB, PENK, PEX5L, PGR, PIGM, PIN1, PITX2, PML, POU1F1, PPARGC1A, PRKAA1, PRKD1, PRORP, PSMA6, PSMC5, PTGES2, PTPRE, RAB5B, RAF1, RDH12, RGS8, RIPK1, RIPK3, RMC1, RNASEL, RNF31, RPL24, RXFP3, SACK1D, SELENOK, SET, SLIT2, SMARCA4, SMYD2, SOX18, SOX2, SPARC, SPTBN2, SPTLC1, SRSF6, SSX2IP, STAU1, STX18, SUN1, TAS2R38, TBP, TFRC, TH, THY1, TLE2, TMEM190, TRIP6, TRMT6, TSC1, TSPAN15, TTR, TUBA4A, UBAP1, UGGT2, VAV3, VAX1, VPS9D1, WASF3, WNT10B, XRCC1
